Paper: PMC7278547
Source: Rummagene, which extracts columns of genes from supplementary tables. Genes are given as human symbols even where the study used another organism, and not in the table's order.

Column: EMMM-12-e11419-s003.xlsx-Differentially_expressed-Unnamed_1
Caption: the dataset identifier PXD018021. We found 178 differentially represented proteins (Figs 6I and EV5E; **Table EV1**)  Table EV1  Click here for additional data file
Genes (178): AAMDC, ABCB6, ABHD10, ACAA1, ACAD11, ACP1, ACSL1, ACSL4, ACSL5, AFP, AGMAT, AK4, ANP32E, ANXA4, APOA1, APOA2, APOA4, APOC3, APOE, APOM, ARHGAP1, ARHGEF1, ASNS, ATL2, ATP6V1H, AUH, BDH1, BPHL, BTF3L4, CALU, CAPG, CCDC22, CD200, CD44, CD47, CES1, CLGN, COL11A1, COL2A1, COQ7, COX6C, CPS1, CPSF6, CRELD1, CRIP2, CSRP1, CSTB, CUL3, CYP20A1, DDX3Y, DHRS7B, DNAJC11, DPP4, EDIL3, EFTUD2, ELAVL1, ENTPD5, EPCAM, ERGIC2, ERLIN1, F2, FABP1, FADS2, FGA, FGB, FGG, FKBP11, FLOT1, FMO1, GADD45GIP1, GATM, GET3, GGT1, GJA1, GLDC, GLUD1, GNAQ, GNG5, GORASP2, GPD1, GPT2, GPX7, H1-0, H3-3A, H3C15, HCFC1, HDAC2, HMGCS2, HNRNPLL, HSD17B2, HUWE1, IFITM3, IGLON5, JAGN1, KANK2, L1CAM, LGALS3, LGALS3BP, LIMD2, LPCAT3, LSM2, MAOB, MCCC1, MCRIP1, MGME1, MGST1, MIPEP, MLYCD, MMS19, MRPL14, MRPL23, MSMO1, MT-CYB, MTCH2, MTTP, MVP, MYO18A, NEFL, NEFM, NHLRC2, NUCKS1, NUFIP2, OAT, PDLIM4, PECR, PEG10, PI4KA, PLG, POTEJ, PPP2R5E, PRDX4, PROS1, PRPF8, PTBP2, PTRH2, RAB27A, RAB4A, RABL3, RAP2A, RBBP7, RBM8A, RBP1, RBP2, RCN3, REEP6, RNH1, RPIA, RRAS, RTN4, SDC2, SF3B3, SIAE, SIL1, SLC25A20, SLC30A1, SLC37A4, SMC2, SNCG, SORBS1, SORD, SPECC1, STUB1, SULF1, SULT1A1, TAGLN3, THNSL1, TM7SF2, TMEM245, TMT1B, TPPP3, VBP1, VDAC1, VDAC2, VDAC3, VIL1, VTN, WDR37, ZC3H7B
